Paper: PMC4759736
Gene lists read by software from the paper's tables and supplementary files (Rummagene). Names were converted to human gene symbols, whatever the organism studied; row order is not kept.

Column: 12885_2016_Article_2155.nxml--Gene
Caption: poor responders due to progression of disease or death <9 months whereas the remaining **2**  Significantly differentially expressed genes between 45 good and poor respondersTWIST1KRT81PTRFEEF1A2PTPRKEGFRCXCL14ERBB3
Genes (8): EEF1A2 ERBB3 CAVIN1 EGFR CXCL14 PTPRK TWIST1 KRT81
